Paper: PMC9704629
Gene lists read by software from the paper's tables and supplementary files (Rummagene). Names were converted to human gene symbols, whatever the organism studied; row order is not kept.

Column: pgen.1010506.s015.xlsx-Sheet1-Unnamed_4
Caption: whether Rap1KI/KI mice exhibited perturbation of cytokines and chemokines in serum and various tissues (**S4 Table**)  Cytokine/chemokine expression in WT and Rap1 knockin serum and tissues.(XLSX)  Click here for additional data file
Genes (15): CCL2 IL10 IL7 CCL4 IL9 IL2 IL6 IL13 CCL5 CXCL10 VEGFA IL15 CXCL9 CALCA CCL3

Column: pgen.1010506.s015.xlsx-Sheet1-Unnamed_12
Genes (16): CXCL9 IL7 CALCA IL6 CXCL10 IL17A CCL4 IL5 IL2 IL9 IL13 CCL3 CCL5 IL18 IL15 CCL2

Column: pgen.1010506.s014.xlsx-Sheet1-Unnamed_4
Caption: are induced by NF-κB activation, were elevated in Rap1KI/KI BMDMs relative to WT BMDMs (**S3 Table**)  Cytokine/Chemokine expression in untreated and LPS-stimulated WT and Rap1 knockin BMDMs.(XLSX)  Click here for additional data file
Genes (20): IL5 IL6 IL2 IL15 IL7 IL3 IL17A IL10 CXCL9 LIF IL9 CCL3 CALCA CCL4 CCL2 IL13 CCL5 CXCL10 IL4 VEGFA
